Source: Rummagene, which extracts columns of genes from supplementary tables. Genes are given as human symbols even where the study used another organism, and not in the table's order.

Genes (273): ABCC8, ACE, ACER3, ACVR1C, ADAM15, ADGRB2, ADGRE2, ADGRG1, ADGRV1, ADH7, ADISSP, ADORA1, ADRA1A, AIDA, ALDH1A3, ANKRD9, ANXA1, APLP1, APLP2, APP, ARRB1, ASIC3, ASPH, ASPN, BANK1, BCL10, BCL2, BCL2L1, BLOC1S2, BMERB1, BMPER, BOP1, C1QBP, C1QTNF3, CADM3, CALCB, CALM1, CAPN1, CCND1, CCND3, CD109, CEBPA, CELSR1, CHCHD4, CHL1, CHMP2A, CHMP3, CLTRN, COG5, CPLX1, CRABP2, CRACD, CTSB, CUL4A, CXCL10, DCC, DPAGT1, DPP4, DPY19L2, DSEL, EARS2, EIF2AK4, EIF3B, EIF3E, ELOVL1, EMILIN1, EPHA4, ERRFI1, FDX1, FEZ1, FGL2, FLT3, FOSL1, FOXL2, FTO, FXN, FZD8, GABARAPL2, GABRB2, GABRP, GAL, GBA1, GDF5, GGCT, GLO1, GLUL, GPER1, GPRASP3, HBEGF, HECW1, HIPK2, HLA-DMB, HOXB7, HSP90AA1, HSPA8, HSPD1, HSPH1, HTRA3, HYAL2, ICOSLG, IFI30, IGFBP5, IL11, IL17D, IL34, IL4R, IL6R, ILDR2, INA, IRAK4, IRF1, IRS1, ITGB1BP1, JADE2, JUN, JUP, KANK1, KCNC4, L1CAM, LACC1, LAPTM5, LIMK1, LMNA, LRP8, LRRK2, LXN, MAP1A, MAPK3, MAPKAPK3, MDK, METTL5, MGAT2, MKKS, MMP14, MRPS15, MYO10, MYOZ2, MYRIP, NAGLU, NDUFA5, NDUFA6, NDUFA9, NDUFB4, NDUFS1, NET1, NEURL1, NIBAN2, NLRP3, NOP56, NR4A2, NRP1, NTRK3, OAS1, OR13C9, OR52W1, ORAI1, OSR1, P3H1, PAK1, PAK3, PARL, PARP14, PCSK1, PDGFC, PDGFRA, PDK2, PECAM1, PIGU, PIK3CG, PIK3R3, PIP4K2B, PITRM1, PLA2G10, PLA2G3, PLB1, PLCE1, PLGRKT, PLPP3, PMVK, PNP, PPP3CA, PRKACA, PRKAR1A, PRNP, PRRX1, PSMC2, PSMC4, PTAFR, PTPRO, RAB7A, RAB7B, RAC2, RARG, RET, RGN, RIOK2, RIPK2, RPLP0, RSAD2, SAE1, SALL1, SAMSN1, SASH1, SCG5, SDC1, SDC4, SDHC, SEC13, SEC23IP, SELENOT, SEMA4B, SH2B3, SHOX2, SIRT2, SIX4, SLC25A22, SLC4A10, SLC7A10, SLIT2, SMOX, SNX9, SOX2, SOX9, SPRED1, SPTBN2, STEAP2, STX1A, STX1B, SYK, SYNJ2BP, SYT17, SYT7, TAF9, TAS2R30, TBC1D4, TGFB3, TIMM10, TIMM13, TIMM8A, TLR1, TLR10, TLR5, TLR6, TMOD1, TMSB4X, TMTC3, TNFAIP6, TNFRSF21, TNFSF4, TOMM6, TP63, TREM2, TSPAN6, TSPAN8, TTBK1, TTC36, TUBB4A, TWSG1, TYRO3, UBE2J1, VCP, VIM, VTCN1, VTI1B, WNT11, WNT2, WNT2B, WT1, WWTR1, YAP1, YES1, ZFAND2A, ZPR1
Column: NIHMS2045162-supplement-Supplementary_Table_2.xls-GO_MSC-MEMvsMSC-KSHVMEM_Long-Unnamed_52

Genes (251): A2M, ABCB11, ABCC8, ACAT2, ACE, ACER3, ADD1, ADORA1, ADRA1A, ADRA1B, ADTRP, AKTIP, ALDH3A2, ALG5, ALOX15, ANO1, ANXA1, AP3D1, APOA1, APP, AQP5, ARPC2, ARRB1, ASIC2, ATP2B4, ATP5PO, ATP6AP1, ATP6V0D2, AVPR1A, BAG4, BCL10, BCL2, BMP4, C1QBP, C1QTNF3, C3AR1, CAMK1, CASP3, CBFB, CCDC47, CCND3, CCR1, CD109, CD44, CD47, CD96, CDH17, CDS1, CELSR1, CHMP2B, CHRM3, CHST4, CKAP2, CKLF, CMKLR1, CMTM7, CPE, CRTAM, CRTAP, CTSK, CYCS, CYFIP2, CYLD, DCAF13, DHRS3, DNAJC30, DOCK8, DPP4, DRAXIN, EIF5, EMB, EMILIN1, EPHA4, ERRFI1, FLT4, FMNL2, FNDC4, FPR2, FXN, GAL, GALNT11, GCLM, GDF5, GET3, GLUD1, GNA14, GNPTG, GPER1, GSTO1, GSTP1, HADH, HECTD1, HSP90AA1, HSP90AB1, HSPA8, HSPD1, HSPE1, HYAL2, IL17D, IL4, IL6ST, ILDR2, INA, IRAK4, IRF1, ITGA3, ITGA4, ITGAX, JUP, KEAP1, LAMA1, LAPTM5, LGALS3, LIMK1, LRRK2, LTBP2, LTBP4, MAPK9, MBTPS2, MDK, MEF2C, MFN2, MGAT4D, MLEC, MMP14, MRPL43, MRPS26, MSX1, MTAP, MYO18A, NDRG4, NDUFA13, NDUFA7, NDUFAF2, NHP2, NIBAN2, NKX6-1, NOL6, NOP14, NOX4, NR4A2, NRGN, NTAN1, OR51E2, ORAI1, OTOF, OXCT1, PAK3, PAPSS1, PARK7, PCSK1, PDE4B, PDGFRA, PDPN, PENK, PF4, PFKM, PFN2, PIK3CB, PIK3CG, PIK3R3, PIR, PKD2L1, PLA2G15, PLA2G1B, PLA2G3, PLAUR, PLCH1, PNP, PPIF, PPP3CA, PRDX2, PRKAR1A, PRNP, PSMC6, PSMD1, PSMD10, PTAFR, PTPRC, PYCARD, RAB1B, RARG, RASA1, RELN, RGN, RIPK2, RND2, RNF125, ROMO1, RPL8, RRM2B, RTN4R, RXYLT1, RYR2, SELP, SEMA6D, SEMA7A, SH2B3, SHANK3, SHH, SIX4, SLC16A4, SLC29A1, SLC4A10, SNX9, SOCS5, SORL1, SOX30, SOX9, SPACA3, SPI1, SPRY1, SRFBP1, SRPX2, SSX2IP, STMP1, SYK, TAS2R40, TBX3, TFG, TFPI, TGFB3, TIMM22, TIMM50, TIMP1, TMOD1, TMOD2, TNFAIP3, TNFAIP6, TNFRSF21, TNFSF4, TOMM70, TREM2, TTBK1, TTC1, TWSG1, UBE2L3, VEGFC, VEPH1, VIM, VTCN1, VWA2, WNT11, WNT5A, WT1, YAP1, YIPF7, ZIC1, ZMPSTE24, ZNF365, ZNF622
Column: NIHMS2045162-supplement-Supplementary_Table_2.xls-GO_MSC-MEMvsMSC-KSHVMEM_Long-Unnamed_53

Genes (258): ABCC8, ABI3, ACE, ADD1, ADGRE2, ADTRP, AIM2, AKR1A1, AKT1, ALX1, ANK3, ANO1, ANOS1, ANXA1, APIP, APOA1, APP, ARL8B, ASIC3, ASMT, ATP1B3, ATP5F1D, ATP5IF1, BAD, BAMBI, BANK1, BCL10, BCL2, BCL2L2, BDKRB1, BEX3, BMERB1, BMP4, BPI, CASP3, CCND1, CCND3, CD109, CD276, CD44, CD59, CHCHD3, CHMP5, CHST4, CITED1, CLIC2, CLIC4, COA6, COL10A1, CPT1A, CSMD3, CSTB, CTSZ, CXCL12, CYGB, DHX9, DPP4, DSEL, EDEM3, EDNRA, EGR3, EIF4G2, EMP2, EPHA10, EPHA4, FDX1, FGF16, FGL2, FIS1, FOSL1, FOXA2, FRMD7, FURIN, GALNT4, GDF5, GIP, GLRX3, GLUD1, GLUL, GMFB, GNAZ, GNG4, GPNMB, GPX1, GSK3A, GSTM1, GSTP1, HADH, HIPK2, HM13, HSP90AA1, HSPA5, HSPH1, HYAL2, IFT54, IFT57, IL34, IL4R, IL6R, INA, IRAK2, IRF1, ISOC2, ITGA6, ITGA7, ITGB5, KCNA1, KLRC1, LAMA1, LGALS3, LIMK1, LPIN1, LRRK2, LY96, MAFB, MAPKAPK3, MDK, MICU2, MMP14, MMP16, MPC2, MPP1, MSX1, MT1X, MYO3B, MYPN, MYRIP, NCOA4, NDUFA2, NDUFB7, NDUFB9, NDUFC1, NECTIN1, NEURL1, NGRN, NMB, NTRK3, OAS3, OR2A42, OSR1, OXCT1, P2RY6, PAK1, PAK3, PARK7, PARL, PCLO, PDGFRA, PFN2, PIGR, PIK3CG, PIN1, PLA2G10, PLA2R1, PLAUR, PLEKHA4, PMAIP1, PMVK, PPP3CA, PRDX2, PRKAR1A, PROM1, PSD3, PSMA7, PSMC2, PSMC6, PTAFR, PTGER4, PTPRC, RAB22A, RAB3A, RAC2, RAC3, RAET1E, RAG1, RELN, RET, RGN, RIPK2, RP2, RPL10, RPL14, RPS6KA6, RRAD, RRP15, RTN4R, RTN4RL1, RTP3, SAMSN1, SCG5, SDC1, SDK1, SELENOI, SELENOT, SEMA4B, SEMA6B, SEMA7A, SERP1, SERPINI1, SF3B5, SH3BP1, SHANK3, SIRT6, SIX2, SKAP1, SLC15A1, SLIT2, SNF8, SNX9, SOCS1, SORL1, SPINK7, SPRED3, SPRY1, SPTBN2, SRD5A2, SRI, SSR1, STEAP2, SULT1B1, SURF6, SUV39H1, SV2B, SYK, TAS2R30, TBX2, TBX3, TBXA2R, TECR, TGFB3, TIMM50, TIMM8A, TLR10, TMEM108, TMTC3, TNFAIP6, TNFRSF21, TNFSF4, TP63, TREM2, TRIAP1, TRIM6, TRUB2, TTBK1, TWF1, TYRO3, UBASH3B, VAMP3, VRK2, VTCN1, WFDC1, WFS1, WNT11, XYLT1, YES1, YIF1A, ZIC1, ZYG11B
Column: NIHMS2045162-supplement-Supplementary_Table_2.xls-GO_MSC-MEMvsMSC-KSHVMEM_Long-Unnamed_54

Genes (241): ABCD2, ACACA, ACVR1C, ADD3, ADGRE2, ADTRP, AKAP5, AKR1C1, ALOX15B, APBA1, APOA1, APP, ARRB1, ASIC2, ATG3, ATP2B4, ATP5F1C, ATP6V0D2, BAMBI, BATF2, BCL10, BCL2, BLOC1S2, BMP3, BMP4, BTBD3, C1QBP, C1QTNF3, CASK, CAV2, CCND3, CD44, CD83, CD96, CDH19, CDK4, CERS1, CHMP4B, CIAO2A, CILP, CKAP2, CMKLR1, COL10A1, COL28A1, CPE, CRACD, CRTAM, CSDE1, CSF1, CUBN, CXCL12, CYB561, CYLD, CYP1A1, DKK1, DNAI3, DNLZ, DOCK8, DOK2, DPP4, DVL1, EDEM1, EGF, EGR3, EMILIN1, EPHA4, EXD1, FASLG, FBXO17, FOXL2, FRMD7, FXN, FYCO1, FZD5, FZD8, GIP, GLUL, GNAZ, GPER1, GSTP1, HECW1, HECW2, HLA-DMA, HSD17B12, HSP90AA1, HSPA5, HSPBP1, HYAL2, IER3IP1, IGFBP5, IKBKB, IL4R, IRF1, IRS1, ISLR2, ITGA3, ITGA4, ITGB1BP1, ITGB2, ITGB5, LAPTM5, LGR4, LIMK1, LMAN1, LMNA, LPIN1, LRP8, LRRK2, MAGT1, MAPK10, MAPK9, MAPKAPK3, MCF2L, MDK, MEF2C, MFSD2A, MGAT5, MIEF2, MLEC, MRPS15, MRTO4, MT3, MYRIP, NDUFA6, NDUFAB1, NDUFAF2, NDUFB8, NDUFS7, NECTIN1, NEFL, NEURL1, NKX3-2, NKX6-1, NMB, NOB1, NOX4, NRP1, OAS3, OPN5, OR2F1, OR52N4, OSR1, OTOF, OXCT1, PA2G4, PAK1, PARP1, PARVB, PCDHGA11, PCSK1, PDE4B, PDGFRA, PENK, PFKM, PFN2, PIK3CB, PIP4P2, PLA2G10, PLA2G1B, PLA2R1, PPP3CA, PPP4R4, PQBP1, PRDX2, PRDX6, PRKACA, PRRX1, PTPRC, RAC2, RASGEF1B, RDX, RELB, RELN, RGN, RIPK2, RNF14, RPL3, RPL7L1, RPSA, RSAD2, SCG2, SCIN, SCN2B, SDC1, SDC4, SDHD, SEC22B, SEC61B, SELENON, SELP, SEMA4F, SEMA6D, SERPINA5, SERPIND1, SERTAD2, SHH, SIRPB1, SLC19A3, SLC25A22, SLC7A10, SLIT2, SNRPD3, SOBP, SOCS1, SOCS4, SOCS5, SPRY1, SPTBN4, SRI, SSX2IP, STUB1, STX1B, SYK, SYT17, SYT7, TAS2R40, TBXA2R, TFPI, TIMM22, TLR1, TMEM108, TMPRSS3, TNFAIP6, TNFSF4, TOMM20, TOMM22, TOMM70, TRAPPC2L, TWF1, TYRO3, UBASH3B, UBB, UEVLD, UQCC2, VTCN1, WFDC1, WNT11, WNT5A, YES1, YIPF5, YWHAE
Column: NIHMS2045162-supplement-Supplementary_Table_2.xls-GO_MSC-MEMvsMSC-KSHVMEM_Long-Unnamed_55

Genes (237): ABCC8, ABCD2, ACE, ACSL6, ADAM15, ADAM19, ADGRE2, ADRB2, ADTRP, AHI1, AKT2, ATP2B4, ATP5MF, BAD, BCAP31, BCL10, BCL11A, BCL2, BID, BMP4, BYSL, C3AR1, CAMKK1, CASP3, CCNB3, CD109, CD83, CDKN2B, CHRNA9, CITED1, CLDN7, CLRN3, CLSTN2, COL11A1, COL28A1, COX18, CRACD, CRTAM, CSF2RA, CTSK, CTSZ, CXCL12, CXCL3, CYFIP2, CYP1A1, DECR1, DNAJA1, DPH3, DPP4, EIF2AK3, EIF2B3, EMB, EMILIN1, EPHA2, EPHB2, ERMN, FAM89B, FHOD3, FLT3, FOXL2, FURIN, GAL, GALNT4, GALNT7, GAR1, GFAP, GIP, GLUL, GNAZ, GRIN1, GSK3A, GSTP1, HIPK2, HLA-DMA, HSPA5, HSPD1, HYAL2, HYOU1, ICOSLG, IFIH1, IGFBP5, IL34, IL6ST, IPCEF1, IRF1, ISLR2, ITGA3, ITGB2, KLK7, KLRC1, LAPTM5, LARP1, LIMK1, LPAR4, LRRK2, LTBR, MAFB, MAP1A, MAPRE3, MBOAT7, MDK, ME2, MEF2C, MFSD2A, MMP2, MPC2, MRPL42, MSN, MT3, MTERF3, MVP, MYOC, NDUFA2, NDUFA9, NDUFC2, NDUFS4, NECTIN1, NFU1, NIBAN2, NOP16, NRCAM, NRP1, NSA2, NT5E, NTRK3, NUDT16, OPRL1, OR10A4, OR10A5, OR2A42, ORAI1, OSR1, OXCT1, PAK3, PARK7, PARP14, PCDH9, PFKM, PIK3CG, PIK3R1, PLA2G3, PLA2G4A, PLA2G7, PLPP3, POLB, POPDC3, PPIB, PPP4R4, PRELID1, PRKAR1A, PRNP, PTGDR, PTGS1, RAC3, RAET1E, RANGRF, RAP2B, RARG, RBPJ, RDX, RFFL, RGN, RIGI, RIPK3, RIPK4, RNF14, RNF149, RP2, RPS16, RPS6KA6, S100A13, SDC1, SDC4, SEMA4F, SEMA7A, SERP1, SFRP1, SH2B3, SHANK3, SIRPB1, SLC11A2, SLC16A4, SLC25A22, SLC25A5, SLIT2, SMARCC1, SNAPIN, SNX9, SOCS1, SOCS5, SOD1, SPI1, SPRY1, SPTLC3, SRPX2, STX1A, SV2B, SYT11, SYT7, TAS2R30, TBXAS1, TESC, TEX261, TGFB3, TGM2, TIMM10, TIMM50, TIMM8A, TIMP1, TLR1, TMED9, TMEM108, TMEM37, TMOD1, TNFAIP6, TNFRSF18, TNFRSF21, TNFSF4, TP63, TREM2, TSPAN17, TTC36, TWF1, UBASH3B, USP14, USP5, VDAC2, VEGFC, VIM, VPS36, WFDC1, WFS1, WNT11, XYLT2, YES1, YWHAE, ZDHHC9
Column: NIHMS2045162-supplement-Supplementary_Table_2.xls-GO_MSC-MEMvsMSC-KSHVMEM_Long-Unnamed_56

Genes (232): ABCC8, ABI3, ACE, ADAM15, ADAMTS3, ADORA1, ADRB2, AKR1B1, AKT1, ALOX15, ANK3, ANXA1, AP3M1, APLP1, APOA1, APP, ARL6IP5, ARRB1, ATP1B3, ATP6V0E2, AWAT2, B3GAT3, B4GALT2, B4GAT1, BAD, BCL2, BIRC3, BLK, BMP4, C1QTNF3, C2CD4A, C3AR1, CALM1, CALM3, CASS4, CCT4, CD177, CD47, CELSR1, CHMP3, CHPF2, CLSTN2, COMMD1, COX18, COX6A1, CPT1A, CRABP2, CSF1, CTSK, CTSL, CXCL12, CXCR4, CYP1A1, CYRIA, DEGS1, DKC1, DLX3, DSEL, EIF2AK4, EPHB1, EPHB2, ETFRF1, FABP3, FAIM, FCAMR, FGL2, FLII, FOSL1, FPR2, FURIN, GAL, GAS2, GIP, GNAI3, GPER1, GRAP2, GSTP1, HACD3, HADH, HIPK2, HK2, HLA-DMA, HOXB7, HS3ST3A1, HYAL2, IL4R, IRF1, IRS1, ISYNA1, ITGA6, KCNIP3, LACC1, LCMT1, LGALS3, LIF, LIMK1, LMAN1, LPCAT1, LRP8, LXN, MAGT1, MAP1A, MAPK8IP1, MDGA1, MDK, MEF2C, MMP14, MOXD1, MPO, MPP1, MRPS11, MRPS26, MSX1, MUL1, MYO3B, MYO5A, MYOC, NDFIP1, NDN, NDUFA7, NDUFAB1, NDUFC1, NDUFS2, NET1, NLRP3, NOX4, NPC1, NTAN1, OAS1, OPA1, OR1B1, OR52I1, OR52N4, OXCT1, P2RY1, PAIP2, PAK3, PARK7, PAX8, PCLO, PDCD5, PDE1B, PDPN, PENK, PFN2, PIK3CG, PIK3R2, PITX1, PLA2G10, PLA2G3, PLA2R1, PMEPA1, POLB, POU5F1, PPP3CA, PQBP1, PRKACA, PRKAR1A, PRNP, PROCR, PSMB7, PSME1, PTGER3, PTGER4, PTGS1, RAB7B, RAC2, RAC3, RARG, RASGEF1B, RBPJ, RDX, RFFL, RIPK2, RND2, RNF112, RNF125, RNF19B, RPL28, RPS15, SDC1, SDC4, SELENOT, SEMA4B, SEMA6B, SEMA7A, SERP1, SHOX2, SIX4, SLC1A2, SLIT2, SMDT1, SMIM20, SNX9, SPI1, SPRY1, SRP14, STRA6, STT3B, STX1B, SYK, SYNJ2BP, TACSTD2, TAS2R40, TGFB3, TIMM22, TLR1, TLR5, TMEM100, TMOD1, TMPRSS3, TNFRSF21, TNFSF12, TNFSF4, TOMM20, TREM2, TTBK1, TTL, TUBA1A, TYRO3, TYRP1, USO1, USP13, UST, VCP, VEGFC, VIM, WNT2, XYLT2, YES1, ZNF593, ZNHIT6
Column: NIHMS2045162-supplement-Supplementary_Table_2.xls-GO_MSC-MEMvsMSC-KSHVMEM_Long-Unnamed_57

Genes (236): A2M, ABCD2, ADH1C, AIM2, AK3, ALDH1A3, ANK3, APOA1, APP, ATP1A1, ATP5PB, ATP6V1G1, B3GAT3, BAD, BAG4, BAK1, BAMBI, BCAP31, BCL10, BCL2, BECN1, BFSP1, BMP4, CACNA2D1, CALM3, CAMK1, CAMK2A, CASK, CBFB, CBR1, CD101, CD44, CD99, CDC20B, CELSR1, CHMP2A, CHPF, CHRM3, CHRNA9, CMKLR1, CNTN4, COL10A1, COX6A1, CRABP2, CRAT, CTSL, CXCL10, DPEP1, DRAXIN, EDNRA, EGFLAM, EGR3, EIF2AK4, EIF3G, ENOPH1, FABP3, FGD4, FGF1, FLOT2, FLT3, FOXA2, FURIN, FXN, GABARAP, GAL, GALNT7, GAMT, GBA1, GEM, GFAP, GIP, GIPC1, GLUD1, GNAZ, GORASP2, GPER1, GRAMD4, GRPEL1, GSTM2, GSTP1, GXYLT1, HADHA, HBEGF, HECW1, HES2, HS3ST3A1, HSPA8, HYAL2, HYOU1, IFNA1, IL4R, IL6R, IL6ST, IRAK4, ITGA3, ITGA4, KAZALD1, KCNA1, KCNF1, LAPTM5, LDLRAD3, LGALS3, LIF, LIMK1, LRRK2, LYRM7, MAN1A1, MAP1A, MC1R, MEF2C, METTL16, MFAP2, MFN2, MFSD2A, MID1IP1, MIPEP, MKKS, MMP14, MRPS33, MT3, MYOC, NDUFA10, NDUFAF1, NDUFAF2, NDUFB10, NDUFS7, NET1, NIBAN2, NLRP3, NOX4, NRGN, OAS1, OAS3, OR10A5, OR2A42, OR52W1, ORAI1, P2RY1, PAK3, PARK7, PARP1, PCDHGC3, PDPN, PENK, PFDN5, PFN2, PHLDA2, PIK3CG, PIK3R2, PLA2G10, PLA2G3, PLAUR, PLPP3, POLR1E, PPP3CA, PRNP, PSMA2, PSMB6, PTAFR, PTN, PTPRC, PTPRO, RAB7B, RAB8A, RARG, RBPJ, RELN, RIPK3, ROMO1, RPS9, RRP12, SAMSN1, SCNN1B, SDC4, SELENON, SELP, SEMA4B, SEMA4F, SEMA6B, SEMA6D, SEMA7A, SERPINA5, SH3KBP1, SHANK3, SHOX2, SIPA1L2, SIX4, SLC13A3, SLIT2, SNRPF, SOCS1, SOCS5, SPI1, SPINT1, SPRED2, SPRY1, SPTBN2, SPTBN4, SRD5A2, SRI, SRP9, ST3GAL4, ST6GALNAC4, STX1A, SUMO2, SYK, TAS2R4, TBC1D4, TCF7, TGFBR3, TIMM50, TMEM14A, TMEM38B, TNFRSF21, TREM2, TRPV2, TRUB2, TUBB2B, TUBG1, TWSG1, UBA6, UBASH3B, UQCR10, USP13, UTP23, VEGFC, VPS35, VPS4A, VTCN1, WNT2, WNT5A, WT1, XRCC6, YES1, ZNF365, ZPR1
Column: NIHMS2045162-supplement-Supplementary_Table_2.xls-GO_MSC-MEMvsMSC-KSHVMEM_Long-Unnamed_58

Genes (223): ABCC8, ABCD2, ACVR1C, ADD3, ADORA1, ADTRP, AKR1C2, ANXA1, ARF6, ARHGAP6, ARRB1, ATP2B1, ATP6V0E2, B4GALT2, BAD, BCL2, BCL2L1, BDKRB2, BMP4, C1QTNF3, CAMK1, CAPN2, CAPZA2, CARM1, CASP3, CCR1, CD109, CD177, CD276, CD44, CD47, CD83, CDC42, CELSR1, CHMP2B, CHRM3, CHST11, CITED1, CLIC2, CMKLR1, COX6B1, CPT1A, CTNND2, CTSB, CTSZ, CXCL12, CXCR4, CYLD, DDX1, DPP4, EDNRA, EGFLAM, EGR3, EMB, EPB41L5, ERLIN1, EXT2, FBXO6, FEZ1, FGL2, FZD1, GADD45GIP1, GIP, GM2A, GPER1, GPRASP3, GSK3A, GSTO1, GSTP1, HADH, HAND2, HHLA2, HIPK2, HLA-DMA, HSP90AA1, HSP90AB1, HSPA5, HTR7, IFNA1, IFNA13, IL6R, IRS1, KCNIP1, LAMA2, LGALS3, LIMK1, LMOD2, LPIN1, LRRK2, LTBP2, LY96, MAPK8IP2, MBOAT7, MCOLN3, MCTS1, MFAP2, MICOS13, MMP14, MMP2, MPHOSPH10, MPO, MSN, MSX1, MTIF3, MYOC, MYRIP, NDRG3, NDUFB8, NDUFS1, NDUFS6, NET1, NKD2, NKX6-1, NLRP3, NMB, NMT1, NRP1, NTRK3, NUDT4, OAT, OR51E2, OR52I1, OR52N4, P2RY1, PAK1, PAK3, PARL, PCDHGC3, PCLO, PDGFRA, PDHX, PFDN2, PIK3R2, PITHD1, PITPNC1, PITX1, PLA2G10, PLA2G3, PLEKHG4, PMEPA1, PMVK, PPIL6, PPP3CA, PRKACA, PRKAR1A, PRNP, PRRX1, PSMB3, PSMB5, PSMC3, PTN, PTPRC, PYCARD, RAB7A, RAC2, RAN, RANGAP1, RANGRF, RARG, RBX1, RHOD, RIPK2, RND2, ROBO4, SCN1A, SDC1, SDHC, SELP, SEMA6B, SGK3, SH2B3, SH3BP1, SIX4, SKAP1, SLC44A1, SLC4A8, SLIT2, SOCS1, SOCS5, SOX9, SPI1, SPINK7, SPRY1, SPTBN4, SQSTM1, SRI, SRPX2, SSR2, ST3GAL4, STX1A, SV2B, SYK, SYS1, TAS2R46, TGFB3, TIMM10, TIMM8B, TIMP1, TMBIM4, TNC, TNFRSF21, TNFSF4, TOMM20, TOX, TREM2, TSPAN6, TTBK1, TWSG1, UQCC2, UQCR10, UST, UTP4, VPS18, VPS35, VTCN1, WDR43, WNT11, WNT5A, WNT5B, WT1, YIPF5, ZMPSTE24, ZYG11B
Column: NIHMS2045162-supplement-Supplementary_Table_2.xls-GO_MSC-MEMvsMSC-KSHVMEM_Long-Unnamed_59

Genes (230): ADD1, ADGRE2, ADRA1A, AHI1, AKR1B1, ALDH1A3, APBA1, APP, ARL2BP, ARMCX5-GPRASP2, ATP2B1, ATP5PO, AVPR1A, B3GNT2, BCAP31, BCL10, BCL11A, BDKRB1, BID, BMP3, BMP4, BPI, C1GALT1C1, C1QBP, C3AR1, CACNA2D1, CALM3, CALR, CASP3, CCBE1, CCDC91, CCT3, CCT6A, CD101, CD177, CD47, CD83, CD96, CDK4, CHCHD4, CHORDC1, CHRM3, CHRNA9, CHST11, CIB1, COA6, COX17, COX18, COX6B1, CRYL1, CSF1, CSTB, CTNNA2, CYCS, DGAT2, DNMBP, DPH3, DPP4, DRAXIN, DRG1, EDNRA, EEA1, EIF2AK4, EIF2B3, ELOB, EMILIN1, ENOPH1, EPHB1, EPS8, FABP3, FDX1, FGL2, FIBIN, FLII, FLT3, FOSL1, FRMD7, FZD1, GABARAPL2, GAL, GLUD1, GNA14, GNAI2, GNAT3, GNAZ, GPER1, GRB14, GRIK4, GSK3A, GXYLT1, HEATR1, HIPK2, HLA-DQA2, HSP90AB1, HSP90B1, HSPBP1, HYAL2, IDH1, IFNA13, IL1R2, IL4R, IL6ST, ITGA3, KCNA2, KCNA3, LAMA1, LAMA2, LGR4, LRP8, LRRK2, MAN2A2, MAP1A, MAPK15, MAPK8IP1, MAPK8IP2, MDGA1, MDK, MGAT2, MMP14, MPC2, MRPL42, MRPS14, MSN, MSX1, MT3, MTHFD1, MTREX, MYO5A, MYOC, NAGA, NDUFB6, NET1, NFIB, NLRP3, NMB, NOX4, NPC1, NTRK3, OPN5, OR10A5, OR52W1, OXCT1, PAK3, PARK7, PCDHA5, PCLO, PDGFRA, PDPN, PENK, PES1, PFDN6, PFKM, PHLDA2, PIP4P2, PKN1, PLA2G4A, PLCH1, PLPP3, PPP3CA, PRKACA, PRNP, PSMF1, PTGER4, PTGFR, PTPRC, RAB39B, RAB7A, RAC2, RAC3, RANGAP1, RELB, RGS10, RIPK2, RND2, RPL35, RPS24, RSAD2, RTP3, SCG2, SDC4, SEC16B, SELENOT, SELP, SEMA7A, SIGMAR1, SIPA1L2, SKAP1, SLIT2, SNCB, SOCS1, SOD1, SORL1, SOX9, SPI1, SPINT1, SPRED2, SPRY1, SPTBN2, SRD5A2, SRPK1, STRA6, STX1A, STYX, SUCO, TBX3, TGFB3, TIMM17A, TIPARP, TLR5, TMEM126A, TMSB4X, TNFAIP3, TNFAIP6, TNFRSF18, TNFRSF21, TOX, TP63, TRAPPC1, TREM2, TTBK1, TWSG1, UBASH3B, UBE2D3, UTP11, WFS1, WNT11, WNT2, YIPF6, YTHDF2, ZNF365
Column: NIHMS2045162-supplement-Supplementary_Table_2.xls-GO_MSC-MEMvsMSC-KSHVMEM_Long-Unnamed_60

Genes (228): ACSL1, ACSS2, ACVR1C, ADORA1, ADPGK, AP3M2, APOA1, APP, ARHGAP22, ARIH1, ATP5F1D, AURKA, B4GALNT2, BAG3, BAMBI, BCAP31, BCL10, BCL2, BIRC2, BMP4, C1QBP, C3AR1, CAMK1, CAMKK1, CAPZB, CASP3, CAST, CCT7, CD276, CD47, CHMP5, CHRM3, CHST11, CHST7, CLDN7, CMTM6, COTL1, CPT1A, CRABP2, CTSL, CXCL10, CXCL12, CXCR4, DNAJC15, DNM1L, DRAXIN, EDNRA, EGR3, EIF3J, EIF4EBP2, EIF5AL1, ELAPOR2, ENPP4, EPHA4, EPHB1, ERGIC1, EXT2, EXTL2, FBN2, FGF1, FLT1, FLT3, FOSL1, FZD8, GABARAP, GAL, GFAP, GIP, GLYATL2, GM2A, GPER1, GPRASP3, GRIK4, GSTP1, HECW2, HM13, HS3ST3B1, HSP90AA1, HSP90AB1, HSPA5, HSPD1, HYAL2, HYOU1, IGFBP1, IGFBP5, IL34, IL4R, IL6R, IL6ST, IRAK4, IRS1, ITGA7, ITGB1BP1, ITGB2, KCNC4, KDELR1, KNDC1, LAMA1, LAMP1, LAPTM5, LGALS3, LIF, LPAR1, LRP8, LRPAP1, LRRK2, LTBP2, MAB21L1, MAPK10, MAPK9, MCOLN3, MDK, MEF2C, METTL5, MGAT4B, MKKS, MMP14, MSN, MTIF3, MYRIP, NAPEPLD, NDN, NDUFA6, NDUFA7, NDUFB3, NDUFB6, NDUFS4, NFIB, NTRK3, OAS3, OPA1, OPN5, OR2F1, OR51E2, OR52I1, OR5P3, ORAI1, OSR1, OXCT1, PARP1, PCDH20, PCDHGC3, PDCL3, PDK2, PDPN, PHLDA2, PIK3R2, PIN4, PLA2G3, PLA2G4A, PLGRKT, PMEPA1, PNP, POU5F1, PPIF, PPP1CA, PPP3CA, PRKACA, PRKAR1A, PTN, PWP2, RAB11A, RAB7B, RAC2, RAET1E, RAG1, RAPGEF5, RASA1, RELN, RGN, RHOD, RIGI, RILP, RIPK3, ROMO1, RPS27L, SCN1A, SDC4, SDF2, SELENON, SEMA7A, SERP1, SHANK3, SIRT2, SKAP1, SLC11A2, SLC13A3, SLC4A8, SLC7A14, SLIT2, SMYD3, SNAP29, SNU13, SOCS5, SPI1, SPRED2, SPRY1, SPTBN2, SPTBN4, SRI, SSTR1, STEAP2, TBX2, TCF7, TGFB3, THSD1, TICAM2, TIMM10, TIMP3, TMEM98, TMOD1, TMOD2, TMSB4X, TNFRSF19, TNFSF4, TREM2, TRIM13, TRPV2, TUBA1A, TWSG1, TYRO3, UBASH3B, UST, VEGFC, VIM, WNT11, YWHAQ, ZDHHC2
Column: NIHMS2045162-supplement-Supplementary_Table_2.xls-GO_MSC-MEMvsMSC-KSHVMEM_Long-Unnamed_61

Genes (226): A2M, ABCC8, ACAT2, ACOX2, ADISSP, ADTRP, AEBP1, AMER1, ANO1, APEH, APP, ARF4, ARHGAP24, ARL8B, ATP2B4, B4GALNT2, BAD, BAK1, BAMBI, BCL10, BCL2, BCL2L1, BUD23, CAMK1, CAMK2A, CASK, CCND3, CCR1, CCT7, CD109, CD47, CD83, CD96, CELSR1, CHRNA1, CHST11, CHST4, CIB1, CITED1, COL11A1, COX18, CPE, CPEB1, CREBL2, CTSB, CYC1, CYCS, CYP1A1, CYP2J2, DAB2IP, DDA1, EDNRA, EIF2S1, EIF3K, ELOVL4, EMILIN1, EMP2, ERGIC2, FABP3, FAM8A1, FBXL2, FGF1, FGL2, FIS1, FLT3, FRMD7, GCLM, GFAP, GIP, GPNMB, GPRASP3, GRIK3, GSK3A, GSTO1, HADH, HLA-DMA, HOMER3, HSP90AA1, HSPA1L, HSPD1, HYAL2, IDH1, IFIH1, IFNAR1, IL6R, IL6ST, IRF1, ISLR2, ISYNA1, ITGA3, ITGA4, KCND2, KCTD17, LACC1, LAPTM5, LIMK1, LMNA, LPAR1, LPIN1, LRP8, LRRK2, LSM6, LY96, MAN2A2, MDK, MEF2C, MFSD2A, MGAT4D, MID1IP1, MILR1, MMP12, MMP14, MMP2, MPC2, MPDU1, MPP1, MRPS33, MSN, MTHFD1, MYOC, NDUFAF2, NDUFB3, NDUFB8, NLRP3, NMB, NOP14, NUBP1, NUDT14, OAS1, OAS3, ODC1, OPRL1, OR10A4, OR52W1, OSR1, OXCT1, P2RY1, PCDH17, PCDHGC5, PDCD6, PDCL3, PDGFC, PFDN1, PFKM, PGRMC1, PI4K2B, PIK3CG, PIK3R2, PIR, PKN1, PLA2G3, PLSCR3, PMPCA, PNP, PRDM1, PRELID1, PRNP, PSMC5, PTGER4, PTN, PTPRE, PTPRO, RAB13, RANGRF, RAP2B, RARG, RGN, RHOV, RIPK2, RNF19B, ROM1, RRAD, RTN4R, RTP3, SCIN, SEC23A, SELENON, SEMA4B, SEMA6B, SEMA7A, SEPTIN8, SGIP1, SHANK3, SHOX2, SLC25A22, SLC43A3, SLC4A8, SLIT2, SMYD3, SNCG, SNRPD1, SNX10, SNX9, SOBP, SOCS1, SOCS5, SOD1, SPINT1, SRI, STX3, SV2B, SYK, SYNDIG1, SYT7, TAS2R1, TBX3, TGM2, TLR6, TMOD2, TNFAIP6, TNFSF4, TOX, TRIB2, TTC19, TUBA1A, TUBB2B, TYRO3, VTCN1, WNT11, WT1, XRCC5, XRN2, YAP1, YARS2, YWHAE, ZMPSTE24
Column: NIHMS2045162-supplement-Supplementary_Table_2.xls-GO_MSC-MEMvsMSC-KSHVMEM_Long-Unnamed_62

Genes (208): ABCC8, ACE, ACKR4, ACSL4, ACSS2, ADGRV1, ADTRP, ALOX15, AMN1, ANXA1, AP3D1, APBA1, APC, APP, ARL6IP5, ARMCX5-GPRASP2, ARPC4, ATP2B4, ATP5MG, BATF2, BCL10, BOLA3, C3AR1, CAB39L, CALM3, CAMK2A, CAPZA1, CAV1, CBFB, CD177, CD47, CD59, CDKN2B, CHMP3, CMKLR1, COX17, COX8A, CRTAM, CUL4B, CYC1, DDB1, DNAJC30, DNMBP, EDNRA, EIF2AK3, EIF2AK4, EIF4E2, EMILIN1, ERAL1, ERRFI1, ETF1, FBN2, FGF1, FTH1, GABARAPL2, GADD45GIP1, GALNT11, GPER1, GRAMD4, GRIK3, GRN, GSTP1, H2AC25, H2AX, HAS2, HSP90AA1, HSPD1, HSPH1, HTR7, HTRA3, HYAL2, IGFBP1, IL4R, IL6ST, IRF1, IRF6, IRX3, ITGB1, ITGB2, LARS2, LGALS3, LIMK1, LPCAT1, LPIN1, LRAT, LRRK2, LTBP4, LTBR, MAN2A1, MCTP1, MDK, MEF2C, MFSD2A, MIEF2, MMP14, MMP2, MPC2, MSX1, NANOS3, NDUFS2, NDUFS4, NEURL1, NKX6-1, NLGN4Y, NLRP3, NMT1, NOP56, NOX4, NTRK3, OAS3, OPRL1, OR1B1, OR2F1, OR51E2, OR5P2, OSR1, PARK7, PCDHB5, PDCD5, PDGFC, PDPN, PFN2, PGRMC1, PIK3R1, PITPNC1, PLA2G10, PLA2G15, PLCD1, PLEKHG4, PNP, POMGNT1, PPP3CA, PRDX2, PRKAR1A, PRNP, PSMC5, PTN, PTPRO, PYCARD, RAB3D, RALB, RANGAP1, RARG, RGN, RIPK3, RNF112, ROMO1, RPS16, RSAD2, RTN4, RTN4R, SCARB2, SEC16B, SEC23B, SEMA4F, SEMA6D, SERP1, SET, SH2B3, SH3BP1, SHANK3, SHROOM2, SIX4, SKAP1, SLC25A46, SMYD3, SOD1, SPI1, SPRY1, SPTSSA, SQSTM1, SRI, STX1A, SULT1B1, SUV39H1, SYAP1, SYK, TFPI, TGFB3, TIMM10B, TIMM23, TLR1, TMC1, TMEM108, TMEM50B, TMPRSS3, TNFAIP3, TOX, TREM2, TRIB2, TTBK1, UBASH3B, UBB, UFD1, USO1, USP7, VCP, VDAC2, VEGFC, VIM, VTCN1, WDR55, WFS1, WNT2, WNT5A, YKT6, YWHAE, ZFAND2A
Column: NIHMS2045162-supplement-Supplementary_Table_2.xls-GO_MSC-MEMvsMSC-KSHVMEM_Long-Unnamed_63

Genes (208): AATF, ABCC8, ACAA2, ACAT1, ACE, ADAMTS19, ADGRE2, ADISSP, ADORA1, ADRB2, ADTRP, AIFM1, ALOX15B, ANKH, ANKRD9, APOA1, APP, ARF4, ARL6IP5, ARMCX5-GPRASP2, ATP2B4, ATP5F1A, BANK1, BCL10, BCL2, BET1, BFSP1, BLK, CALR, CBFB, CDC20B, CDK4, CFL1, CLDN7, CTNNA2, CXCL12, CXCR4, DBI, DDX10, DISP1, DNAJA1, DSEL, E2F1, EDEM1, EDNRA, EEF1E1, EIF2B3, EIF6, EMILIN1, EMP2, ENPP4, FAM20A, FGF1, FHOD1, FXN, FZD5, GAL, GFAP, GIP, GLRX3, GMFB, GPD1L, GPD2, GPER1, GPRASP3, GSK3A, GSPT1, GSTO1, HAS2, HSP90AB1, HSPA8, HSPD1, HYAL2, IDH1, IFNA1, IKBKB, IL4, IL4R, IL6R, ISLR2, ITGA3, ITGA4, ITGB5, JCAD, KANK1, KCNA1, KREMEN2, LGALS3, LIF, LPCAT1, LRRK2, LTBP2, MAFB, MAP1B, MAPK9, MDK, ME1, MERTK, MGAT5, MMP2, MPDU1, MRPS14, MRPS21, MYO18A, NDUFA2, NDUFAF2, NDUFS2, NEK10, NLRP3, NMB, NME1, NMT1, NOB1, NPC1, NR4A2, NRCAM, NRGN, NRP1, NT5E, NUMB, OAS1, OAS3, OR10A4, PAK1, PAK3, PARK7, PARP1, PDE4B, PDGFC, PDGFRA, PDIA4, PERP, PIN1, PNP, POFUT1, POLR2D, PPIF, PRDX2, PRELID1, PRKAR1A, PSENEN, PSMD10, PTN, RAB10, RAB8B, RAC2, RAC3, RACK1, RELN, RIGI, RIPK2, RIPK3, RNF112, RPL5, RTP3, SCIN, SCN1B, SEMA4F, SESN3, SH3BP1, SH3GL1, SHANK3, SHH, SLC11A2, SLC25A22, SLC25A33, SLC43A3, SLC7A14, SLIT2, SNX10, SNX9, SOCS5, SPI1, SPINT1, SPTBN2, ST3GAL4, STRA6, STX1A, STX1B, SYK, SYT12, SYT17, SYT7, TAS2R3, TAS2R4, TBX15, TLR1, TLR6, TNFAIP6, TNFSF4, TRAPPC5, TREM2, TRIM6, TSG101, TSLIG3A, TSPAN14, TSPAN6, TSR1, UBL5, UFC1, UQCRQ, VPS18, VPS37D, WFDC1, WNT11, WNT2, XIAP, ZDHHC2
Column: NIHMS2045162-supplement-Supplementary_Table_2.xls-GO_MSC-MEMvsMSC-KSHVMEM_Long-Unnamed_64

Genes (201): ABCC8, ACE, ADAMTS19, ADD3, ADGRE2, ADGRG1, ADORA1, ADTRP, AKT1, ANXA1, APIP, APLP1, APP, ARF4, ARHGAP24, ARHGAP42, ARPC2, ARPC5L, ARRB1, ATP2B1, ATP5ME, ATP6V1F, AWAT2, BAD, BANK1, BATF2, BCL10, BCL2, BFSP1, BID, C1QBP, C3AR1, CAPN1, CASP3, CD177, CD44, CHST4, CIAO2A, CIB1, CILP, CLIC4, CMKLR1, COLGALT2, COX8A, CPLX1, CPT1A, CRABP2, CRACD, CSTB, CTDSPL, CTNND2, CUL3, CXCL12, CYP1A1, DESI1, DISP1, DNAJA1, DVL1, EDEM3, EDNRA, EMILIN1, EMP2, FBXO4, FKBP2, FOXL2, FTH1, FURIN, GAL, GCLC, GK, GPER1, GRINA, GSK3A, GSTP1, HACD3, HECW2, HES2, HLA-DMA, HLA-DMB, HM13, HSPA8, HSPD1, HSPH1, HYAL2, IFIH1, IFNA1, IFNA13, IGFBP1, IL34, IL4R, IL6ST, ITGB1, ITGB2, JUP, KCNA2, KCNMB1, LACC1, LGR4, LPIN1, LRP3, LTBP4, LTBR, MAN2A1, MAP1LC3B, MDK, MEF2C, MERTK, MFHAS1, MFSD2A, MGAT4B, MGAT5, MMP2, MOAP1, MTIF3, MYOC, MYRIP, NDUFA10, NDUFAB1, NEK10, NEURL1, NIBAN2, NIP7, NKD2, NMT1, NRCAM, NUDT16, OAS3, OPRL1, OR1B1, OR2F1, ORAI1, PAK1, PDGFC, PDGFRA, PLA2G10, PLA2G3, PMAIP1, PNPLA3, PPP3CA, PRDX1, PRDX2, PRDX6, PRNP, PSMD1, PTN, PTPRC, PYCARD, QDPR, RABIF, RAC2, RALA, RANGAP1, RANGRF, RESF1, RIGI, RIPK2, RNF112, RNF125, RPL6, RPS6, RRP7A, RTN4R, SALL1, SBDS, SDC4, SELP, SEMA6D, SGCD, SH3BP1, SKAP1, SLC13A3, SLC43A3, SLC4A10, SLIT2, SNX9, SOCS1, SOCS5, SRI, TBX2, TFPI, TGFB3, TMBIM4, TMEM170B, TMOD1, TNFSF4, TOMM40L, TOX, TP63, TREM2, TRMT10C, TRPC6, TRPV2, TTL, TUBB3, TXN, UFD1, VPS37B, VTCN1, WNT5B, YTHDF3, ZNF366
Column: NIHMS2045162-supplement-Supplementary_Table_2.xls-GO_MSC-MEMvsMSC-KSHVMEM_Long-Unnamed_65

Genes (205): ABCB11, ADD1, ADD3, ADH1C, ADORA1, AHI1, ALOX15, ANKH, ANXA1, APC, APOA1, APP, ATP2B1, ATP2B4, ATP5IF1, ATP5MF, ATP6V0A4, BCL10, BCL2, BCL2L1, BLK, BMPER, C1GALT1, C1QBP, C1QTNF3, CACNA2D1, CAMK2D, CAST, CCR1, CCT4, CD101, CD44, CD47, CD96, CDH17, CFL1, COL11A1, COLGALT2, COPZ1, COX17, CRTAM, CTDSPL, CXCL12, CYFIP1, DENR, DOCK8, EDEM2, EDNRA, EMILIN1, EPHB2, ERRFI1, EXTL2, FGL2, FLT3, FURIN, FZD5, GAL, GCLM, GDF5, GDNF, GIP, GLUD1, GLUL, GNAZ, GNG4, GPER1, GRAMD4, HABP4, HADHA, HLA-DMA, HSPA5, HYAL2, IDH3G, IFNA13, IL6R, IL6ST, IRAK4, IRF1, ITGA4, ITGB1, ITGB5, KCNH2, KCNU1, LGALS3, LIF, LTBR, MDGA1, MDK, MIEF2, MIPEP, MPC2, MRPL49, MSR1, MVP, MYOC, NCS1, NDUFS8, NEK10, NENF, NLRP3, NMB, NOL6, NR4A2, OAS1, OR10A4, PAK3, PARP1, PCDHA7, PDCD5, PDIA4, PDPN, PFKM, PFN2, PIK3CG, PIK3R2, PKM, PLA2G10, PLA2G3, PMAIP1, PMEPA1, PNP, POFUT1, PPIL1, PPP2R1A, PPP3CA, PQBP1, PRDX2, PRKDC, PSD4, PSMA7, PTGS1, PTN, PTPRE, RAB7A, RAC2, RAET1E, RANGRF, RAP1GAP, RAP2B, RARG, RELN, RGN, RGS4, RIGI, RIOK1, RIPK2, RND2, RPN1, RPS13, RPS15, RSAD2, SASH1, SELENOT, SEMA4F, SEMA6D, SESN3, SHOX2, SIGMAR1, SIRPB1, SLC25A6, SLC4A10, SLIT2, SMYD3, SNX10, SNX16, SNX3, SNX9, SOCS1, SOCS5, SOD1, SOX30, SPINT1, SPTBN4, STRA6, SUMO1, SYT7, TAS2R4, TAS2R46, TBX3, TCTN1, TMOD2, TMTC3, TMTC4, TOX, TRAPPC2B, TREM2, TSPO, TSR2, TTBK1, TTL, TYRO3, UBE2L3, UBL5, UCHL5, UNC45A, UQCC1, UQCRQ, VEGFC, VPS41, VTCN1, WFDC1, WNT5B, XYLT2, YARS2, YWHAE
Column: NIHMS2045162-supplement-Supplementary_Table_2.xls-GO_MSC-MEMvsMSC-KSHVMEM_Long-Unnamed_66

Genes (200): ABCC8, ACAA2, ACSL1, ACVR1C, ADAMTS3, ADTRP, AHI1, AIM2, AKR1C2, ANGPTL4, ANO1, AP4M1, APC, APIP, APP, ARHGAP42, AVPR1A, BDKRB2, BID, BMP4, BMPER, BPI, CA7, CAMLG, CAPN2, CASQ1, CBR1, CCND3, CCR1, CD177, CD276, CFI, CFL1, CILP, CLCF1, CMKLR1, COL11A1, COPB2, COX6A1, CPE, CPT1A, CXCL10, CXCL12, DGAT2, DLD, DRAXIN, DSG2, EDEM1, EDEM3, EIF3B, EIF4B, EIF4G1, ELOB, FBXL17, FEZ1, FGL2, FHOD3, GAL, GCLC, GDF5, GFAP, GIP, GLUD1, GM2A, GMFB, GNAT3, GNAZ, GOLT1B, GPD1L, GRPEL1, HECW1, HSP90B1, HSPA5, HSPA8, HSPH1, ICAM1, ICOSLG, IL11, ITGA4, KCNIP3, LAMTOR5, LARS2, LGALS3, LIF, LIMK1, LMAN1, LRAT, LRP8, LTBP4, MAPK9, MAPRE3, MEF2C, METTL16, MLC1, MMP12, MMP2, MON1A, MRPS7, MT3, MTHFD1, MUL1, MVP, MYO10, MYO18A, MYOC, NAPEPLD, NCKAP1, NDUFS3, NECTIN1, NEURL1, NKX6-1, NLGN4Y, NLRP3, NRCAM, NTRK3, OAS1, OAZ3, OR1B1, OSR1, PAK1, PAK3, PARP1, PARP14, PCLO, PDGFRA, PFDN5, PFN2, PIK3C2G, PIK3CG, PLEKHA4, POMT2, PPIF, PPP2R1A, PPP3CA, PRDX2, PRMT6, PRXL2B, PSD3, PWP1, RAB13, RAB3A, RAB7A, RAG1, RANGRF, RARG, RGS4, RIPK2, RNF125, RPL14, RPS24, RSAD2, RXYLT1, SALL1, SCN1B, SEC13, SELP, SEMA6D, SEMA7A, SERP1, SERTAD2, SH3KBP1, SIRPB1, SKAP1, SLIT2, SNX10, SOCS1, SPI1, SPRED2, ST3GAL4, STUB1, SV2B, SYK, SYNDIG1, SYT7, TAS2R46, TBC1D4, TGM2, TLR1, TMTC3, TOMM6, TP63, TPST1, TRIB2, TRPC6, TRPV2, TSPAN6, TWF1, TYRO3, UBA6, UBB, UBL5, UGT8, UQCC3, UST, VEGFC, WFDC1, XIAP, YES1, ZIC1, ZPR1
Column: NIHMS2045162-supplement-Supplementary_Table_2.xls-GO_MSC-MEMvsMSC-KSHVMEM_Long-Unnamed_67

Paper: PMC12068558 (part 10 of 19)
